Paper: PMC11340685
Gene lists read by software from the paper's tables and supplementary files (Rummagene). Names were converted to human gene symbols, whatever the organism studied; row order is not kept.

Column: coc-47-448.nxml-TABLE_1-Target_Gene
Genes (18): EGFR, SERPINE1, IL6, HMMR, SIRT6, HMGB1, KCNJ4, TGFBR1, NOTCH1, CDK4, CDK1, MDM4, YAF2, CCNE1, CDK6, AXL, MYCN, MET

Column: coc-47-448.nxml-TABLE_2-Target_Gene
Genes (13): TNFAIP8, CD274, HMGB1, KLF4, MET, MYCN, TRIM29, AXL, NOTCH1, RAD51, PEBP4, CD47, MYC
